Paper: PMC7694414
Gene lists read by software from the paper's tables and supplementary files (Rummagene). Names were converted to human gene symbols, whatever the organism studied; row order is not kept.

Column: 13287_2020_1980_MOESM6_ESM.docx-0-SYMBOL
Caption: both the paternal (SZ-HU-FA) and maternal (SZ-HU-MO) NPC lines (Fig. 2b and Supplementary Tables **1**)  Additional file 6: Supplementary Table 1. List of upregulated DE genes in NPC-SZ-HU-PROB compared to both NPC-SZ-HU-FA and NPC-SZ-HU-MO
Genes (238): ABCA13, ABCA8, ADAM11, ADARB2, ADCYAP1R1, ANKRD6, ANTXR1, APCDD1, ARL4A, AUTS2, AXIN2, B3GALNT1, B3GAT2, B3GNT5, BACE2, BMPR1B, BRME1, C14orf132, C1QL1, CARTPT, CASQ2, CBLN1, CCDC3, CCER2, CCN4, CDH13, CDH15, CERKL, CHRFAM7A, CHRNA3, CHRNB4, CHRNG, CLDN5, CNPY1, CNRIP1, CNTN2, COL12A1, COL16A1, COL1A2, COL5A3, COL6A3, COL9A1, CPLX3, CRYBA1, CRYGD, CTNND2, CUX2, CXCL14, CXCR4, CYP1B1, CYRIA, DACH1, DISP3, DRD2, E2F2, EBF1, EBF2, EBF3, EFCC1, EGFLAM, ELAVL2, ELOVL2, EN2, ENC1, ERBB4, EYA2, FAM110A, FAM111A, FAM111B, FAM181A, FAP, FBLN5, FN1, FOXJ1, FREM1, FRMPD1, FSIP1, FZD10, GALNT16, GAS1, GFRA1, GGTA1, GLRA1, GPRIN1, GREM2, GRM1, GRM2, GSG1, GSG1L, GSX1, GUCY1A1, HES6, HMX1, HOXA4, HOXA7, HRH1, HSPA12A, IKZF1, IRX3, IRX5, IRX6, ITGA11, KCNC3, KCNH8, KCNJ6, KCNJ8, KCNK2, KHDRBS2, KIAA1549L, KISS1, KIT, KLHL35, KLHL40, KREMEN1, KRT81, LAMC3, LBX1, LDB3, LGR5, LMX1B, LRRC17, LUM, LYPD1, LZTS1, MEGF10, MFSD2A, MGP, MMP28, MSX1, MUSTN1, MYCL, MYL1, NCKAP5, NDNF, NETO1, NEUROD1, NEUROD4, NEUROG2, NFIA, NHLH1, NKD1, NPHS1, NPPC, NR2F1, OGN, OLFM2, ONECUT2, OR51E2, OTX1, P2RX3, PALM3, PAX3, PAX7, PCDH8, PCDHB6, PCDHGB4, PCP4, PDE1B, PEG3, PGM5, PHOX2B, PHYHIPL, PID1, PIEZO2, PKD2L1, PLA2G3, PLXDC1, PLXNA2, PMEPA1, POU3F2, POU4F1, POU4F2, PPP1R14C, PPP1R1A, PRDM12, PRDM13, PRDM8, PRIMA1, PRRX1, PTF1A, RAPGEF4, RASA4B, RBFOX1, RFX4, RHBDL3, RHOBTB3, RNF175, RNF182, ROBO3, RUNX1, RYR3, SBSPON, SLC45A3, SLC6A17, SLFN13, SNX20, SPACA6, SPAG6, SRGAP3, SRL, SST, SSTR2, ST8SIA1, STAT4, STUM, SYT2, TAFA4, TAGLN3, TBX10, TENM2, TFAP2A, TFAP2B, TGFB3, THBS1, THSD7B, TLL1, TLX1, TLX2, TMEM132B, TMEM132C, TMEM132D, TMEM163, TNFRSF1B, TRIM67, TRMT9B, TSPAN15, TWIST1, UCP3, VAV3, VEGFC, WFIKKN2, WNT3, WNT3A, WNT6, WNT7B, WNT9B, ZC3HAV1L, ZNF492

Column: 13287_2020_1980_MOESM7_ESM.docx-0-SYMBOL
Caption: demonstrated a clear separation of cell lines tested by principal component and cluster-analysis (Fig. **2**)  Additional file 7: Supplementary Table 2. List of downregulated DE genes in NPC-SZ-HU-PROB compared to both NPC-SZ-HU-FA and NPC-SZ-HU-MO
Genes (537): A2ML1, ABHD12B, ABI3, ACOX2, ACOXL, ACSM1, ACVR1C, ADA, ADAMTS1, ADAMTS9, ADAMTSL5, ADCY10, ADCY2, ADIPOQ, ADPRH, ADRA2C, AGMO, AHNAK, AIRE, AJAP1, ALDH1A2, ALOX5, ALPG, ALPP, ALX1, ANKDD1B, ANKRD1, ANO4, ANXA3, ANXA4, AOX1, APELA, APLNR, APOBEC3H, APOC1, APOE, APOL4, ARC, ARGFX, ARHGAP20, ARHGEF15, ARRDC2, ARSI, ATAD3C, ATP10A, ATP4A, B3GALT5, B3GNT2, BBS9, BEND4, BMPER, BTLA, BTNL9, C12orf56, C13orf42, C16orf54, C3, C6orf132, C6orf141, CA4, CABP1, CALB1, CAPG, CAPN11, CARD11, CARD16, CARMIL2, CCDC169, CCKBR, CD177, CD52, CD55, CD7, CD70, CD79B, CD9, CDA, CDH1, CDH8, CDH9, CDHR1, CEACAM1, CEBPA, CHI3L2, CHRM3, CHST2, CIMAP3, CLDN10, CLDN19, CLDN3, CLDN6, CLDN7, CLDN9, CLEC2L, CLEC4D, CLMB, CNN1, CNTNAP3, COBL, COL17A1, COL9A3, COX6B2, CP, CPS1, CPZ, CR1L, CREG2, CRIP1, CRIP3, CRIPTO, CRYBA4, CRYBB1, CSMD1, CTDSPL, CTNNA3, CTSV, CXCL1, CXCL12, CYB5R2, CYBA, CYP2S1, DACT2, DAZL, DCPH1, DDIT4L, DEPTOR, DES, DLEC1, DMKN, DNMT3B, DNMT3L, DPP6, DPPA3, DPPA4, DPYSL3, DRD3, DSP, DYSF, ECHDC2, ECSCR, ELF3, EML6, ENPP1, ENTPD2, ENTREP1, EPHA8, EPS8L2, ERMN, ERVW-1, ESRP1, ESYT3, ETV4, F11R, F2RL1, F3, FA2H, FAM124A, FAM178B, FBXO27, FBXO40, FERMT1, FES, FGF19, FGF4, FGFR4, FGL1, FHIP1A, FILIP1, FLT4, FOLR1, FOXA3, FOXB2, FOXF2, FOXH1, FOXI3, FRAS1, FRAT2, FREM2, FST, FXYD5, GABRA5, GABRB3, GARIN1B, GASK1A, GATA2, GCGR, GCNT1, GCNT2, GDF6, GFOD1, GFPT2, GJA1, GJA3, GJB7, GLIPR1L1, GPAT3, GPR149, GPR160, GPX2, GRB7, GREP1, GRID2, GRIN2A, H2AJ, HERC5, HHLA1, HLA-B, HNF4A, HPGD, HRH2, HS3ST5, HTATIP2, HTR1B, HTR1D, IAPP, ICAM4, IFI16, IFIT2, IFNL1, IGFBP6, IGSF11, IL11, IL12RB2, IL17RE, IL20RB, IL2RB, INPP5D, IP6K3, IPCEF1, ITGA2, ITGAM, ITGB4, ITPR3, JPH1, JPH4, KCNG3, KCNK1, KCNK12, KCNK9, KCP, KDR, KIAA1217, KIF26A, KITLG, KLF11, KLF4, KLRG2, KNDC1, KREMEN2, KRT17, KRT18, KRT19, KRT8, L1TD1, LAMB1, LARGE1, LARGE2, LDHD, LENG9, LIM2, LIN28A, LIPA, LLGL2, LRRTM4, LSR, LUZP2, LYN, MAMDC2, MAP3K21, MARVELD2, MATK, MATN1, MEDAG, MET, MFAP3L, MLN, MSC, MT1F, MT1X, MTHFD2, MTHFS, MUC16, MUC4, MYO5B, MYO7A, NANOG, NCEH1, NCF2, NECTIN4, NGEF, NID2, NKX1-2, NKX6-1, NKX6-2, NLRP12, NLRP2, NLRP7, NME8, NOCT, NODAL, NPAS1, NPFFR2, NPS, NPSR1, NR3C2, NR6A1, NRP2, NTS, OAS2, OASL, OC90, OCLN, OLFML3, OLIG3, OSBPL10, P2RY1, P3H2, PADI1, PCDH1, PCDHGA11, PCED1B, PCSK9, PDGFA, PDLIM1, PERP, PHETA2, PHF24, PHLDA2, PHOSPHO1, PHOX2A, PHYHD1, PIEZO1, PIK3AP1, PIK3R5, PITX2, PKP2, PLAAT3, PLAAT4, PLAAT5, PLBD1, PLCG2, PLD5, PLEKHG3, PLLP, PLXNA4, PMP22, PODXL, POLR3G, POU5F1B, PPARGC1B, PPL, PRB3, PRDM1, PRDM14, PRKCA, PRKCQ, PROC, PROCR, PRODH, PROK2, PRPH, PRR15, PRRX2, PRSS8, PTGER3, PTGR1, PTPN6, PYGL, RAB3B, RARB, RASGEF1A, RBM47, RBPMS, REEP6, RELB, RESF1, RFLNA, RHBDF2, RIPK4, RNASE1, RNASET2, RNF125, RNF135, RORA, RPRM, RRAD, RTP1, RXRG, RYR2, S100A10, S100A3, S100A4, SACK1B, SACK1G, SALL3, SAMD3, SARDH, SBK2, SCARA5, SCGB3A2, SCN4A, SCNN1A, SEMA3E, SEMA4A, SEMA6A, SERINC5, SERPINB9, SFN, SFRP4, SGCA, SGK1, SH2D4A, SHE, SHISAL2B, SIX2, SLC16A10, SLC19A3, SLC22A3, SLC24A2, SLC25A21, SLC2A14, SLC2A3, SLC2A5, SLC39A8, SLC44A1, SLC47A1, SLC47A2, SLC4A11, SLC5A10, SLC5A12, SLC7A11, SLC7A7, SLC7A8, SLCO6A1, SLFN12, SMAGP, SMPDL3B, SMTNL2, SNCB, SOD3, SOHLH2, SOX10, SOX8, SPATA18, SPINK1, SPINK5, SPN, SPTB, SSTR1, ST6GAL1, ST6GALNAC1, ST6GALNAC2, ST8SIA6, STAB1, STAC, STAT5A, STC2, STEAP3, STK32A, STXBP2, SULT1C2, SUSD3, SYN3, SYNDIG1L, SYNPO2L, SYT14, SYT6, SYTL1, TBC1D23, TCL1B, TEK, TENT5B, TESK2, TEX15, TFAP2C, TFCP2L1, TFPI, THBS2, TJP3, TM4SF1, TMBIM1, TMC5, TMEM108, TMEM171, TMEM278, TMEM64, TMEM92, TMOD1, TMPRSS2, TNFAIP2, TNFRSF11A, TNFRSF8, TNFSF9, TOR4A, TPD52L1, TPST2, TRIM14, TRIM17, TRIM22, TRIM61, TRIM71, TRIML2, TRPC6, TRPV4, UGP2, UGT3A2, UGT8, USHBP1, USP53, UTF1, VASH2, VENTX, VRK2, VRTN, VWA1, VWDE, VWF, WARS1, WDR72, WIPF3, WNT16, WNT8A, WT1, XDH, XKR8, ZBTB32, ZNF280A, ZNF296, ZNF486, ZNF589, ZNF600, ZNF681, ZNF747, ZNF860, ZNF90, ZSCAN10, ZYG11A

Column: 13287_2020_1980_MOESM8_ESM.docx-0-SYMBOL
Caption: genes in the DE gene set identified by our RNASeq experiments (hypergeometric p = 0.0**3**)  Additional file 8: Supplementary Table 3. List of DE genes in NPC-SZ-HU-PROB compared to both NPC-SZ-HU-FA and NPC-SZ-HU-MO that are regulated by KHSRP
Genes (312): ABCA13, ABCA8, ABHD12B, ACOXL, ACSM1, ACVR1C, ADAMTS1, ADAMTS9, ADCY10, ADCY2, ADCYAP1R1, ADIPOQ, ADPRH, AGMO, AJAP1, ALDH1A2, ALX1, ANKDD1B, ANKRD1, ANKRD6, ANO4, ANTXR1, ANXA3, ANXA4, ANXA5, APCDD1, ARL4A, ATG7, AUTS2, AXIN2, B3GALT5, B3GNT2, B3GNT5, BACE2, BBS9, BEND4, BMPER, BMPR1B, BTLA, BTNL9, C12orf56, C3, C6orf132, C6orf141, CALB1, CCDC169, CCN4, CD55, CD9, CDH13, CEBPA, CHRFAM7A, CHRM3, CHRNB4, CIMAP3, CLDN7, CNPY1, CNRIP1, CNTNAP3, COBL, COL12A1, COL1A2, CPS1, CREG2, CSMD1, CTDSPL, CTSV, CXCL1, DACH1, DDAH1, DPP6, DPPA3, DPPA4, DPYSL3, DRD3, DSP, E2F2, EBF2, ELAVL2, ELOVL2, EML6, EN2, ENC1, ENPP1, ENTREP1, ERBB4, ERMN, ERVW-1, ESRP1, ESYT3, F2RL1, F3, FAM111A, FAM111B, FAM124A, FAP, FILIP1, FN1, FOXA3, FOXF2, FRAS1, FREM2, FSIP1, FST, GABRB3, GARIN1B, GAS1, GASK1A, GCNT1, GCNT2, GFOD1, GFRA1, GGTA1, GLRA1, GPAT3, GREM2, GRID2, GRIN2A, GRM1, GRM2, GSG1, GUCY1A1, H2AJ, HHLA1, HPGD, HRH1, HS3ST5, HSPA12A, HTR1D, IAPP, IFI16, IFIT2, IGSF11, IKZF1, INPP5D, IPCEF1, ITFG1, ITGA11, ITGA2, ITGAM, ITPR3, JPH1, KCNH8, KCNJ6, KCNK12, KCNK2, KCNK9, KHDRBS2, KIAA1217, KIAA1549L, KIT, KITLG, KLF11, KLHL35, KREMEN1, LDB3, LIN28A, LIPA, LUZP2, LYN, MAMDC2, MAP3K21, MEGF10, MET, MFAP3L, MFSD2A, MTHFD2, MYO5B, NANOG, NCEH1, NCKAP5, NETO1, NEUROD4, NFIA, NID2, NKD1, NR2F1, NR3C2, NTS, OCLN, OGN, ONECUT2, OR2T1, OR51E2, P2RY1, PAX3, PCDH8, PCSK9, PDE1B, PDLIM1, PEG3, PERP, PHF24, PHOX2B, PHYHD1, PHYHIPL, PID1, PIEZO2, PIK3AP1, PITX2, PKP2, PLAAT3, PLCG2, PLD5, PLLP, PLXDC1, PLXNA2, PLXNA4, PMP22, POLR3G, POU3F2, POU4F1, POU4F2, PPARGC1B, PRDM1, PRDM12, PRDM8, PRKCA, PRKCQ, PRR15, PRRX1, PTGER3, PTGR1, RAB3B, RAPGEF4, RARB, RBFOX1, RBM47, RBPMS, RFX4, RHOBTB3, RIPK4, RNASET2, RNF125, RNF182, RORA, SACK1B, SACK1G, SALL3, SAMD3, SBSPON, SEMA3E, SEMA4A, SEMA6A, SERINC5, SFRP4, SGK1, SHE, SHISAL2B, SLC16A10, SLC19A3, SLC24A2, SLC25A21, SLC2A14, SLC2A3, SLC2A5, SLC39A8, SLC44A1, SLC5A12, SLFN12, SLFN13, SNX20, SOHLH2, SOX8, SPAG6, SPATA18, SPINK1, SRGAP3, SSTR1, SSTR2, ST8SIA1, STAC, STC2, STK32A, SULT1C2, SYT14, SYT2, TAFA4, TBC1D23, TENM2, TEX15, TFPI, THSD7B, TLL1, TMC5, TMEM108, TMEM132B, TMEM163, TMEM64, TMPRSS2, TNFAIP2, TNFRSF11A, TPD52L1, TRIM22, TRIM61, TRIM71, TRMT9B, TRPC6, UGT8, USP53, VASH2, VRTN, WARS1, WDR72, WIPF3, WNT16, WNT8A, ZNF486, ZNF492, ZNF600, ZNF681, ZNF90
